Paper: PMC4332199
Source: Rummagene, which extracts columns of genes from supplementary tables. Genes are given as human symbols even where the study used another organism, and not in the table's order.

Column: phy2-2-e12195.nxml--Gene
Caption: oligo(deoxythymidine) primers. The reverse transcription product was amplified by real‐time PCR using specific primers (**Table 1**)  Primer sequencesGlut4HDAC1HDAC3HDAC4HDAC5HDAC7HDAC9ATF6CHOPXBP1β‐actin
Genes (9): HDAC1, HDAC5, HDAC9, ATF6, XBP1, HDAC3, DDIT3, HDAC4, HDAC7
